Paper: PMC3297540
Gene lists read by software from the paper's tables and supplementary files (Rummagene). Names were converted to human gene symbols, whatever the organism studied; row order is not kept.

Column: 1752-0509-5-202-S3.DOC-0-Gene_Symbol
Caption: by Fisher's summary statistic (Additional File 2, Figure. S2A; gene list as Additional File **3**)  Additional file 3Table S1. Digital signature genes by Fisher's summary-statistic  Click here for file
Genes (35): PNP, IL10RA, BIRC3, RAC2, IRF9, NFKBIA, B2M, CLEC4D, PHC2, PSME1, LGMN, CCL5, GADD45G, HCK, NNMT, PPA1, CH25H, JUNB, MMP3, PARP9, LITAF, MSRB1, CYP7B1, C1QA, LAP3, SELPLG, FCGR2B, CTPS1, CCR2, SOCS3, F3, IL1B, IFIT2, CD274, CEBPD

Column: 1752-0509-5-202-S3.DOC-0-Gene_Symbol_1
Genes (32): SP100, MGST1, S100G, MGAT3, MMP15, HEY1, SPP1, DCXR, SLC34A2, TNFRSF12A, KCNMB4, GSTA3, PIGR, THRSP, SCNN1B, BEX2, TCIRG1, POR, SFTPA1, HPN, CCKAR, GRB7, CYP1A1, TNFAIP2, VPREB3, CRIP2, SFTPD, CES1, SERPINF1, TUBB6, TCF21, ELF5

Column: 1752-0509-5-202-S5.DOC-0-Gene_Symbol
Caption: Figure. S2A; gene list as Additional File 3, Table S1. The second signature comprised 26**5**  Additional file 5Table S3. Analog signature genes by fold change-based z-test  Click here for file
Genes (20): CXCL11, FCGR1A, GBP3, CCL2, CH25H, CXCL10, SAA2, IFI44, IFIT2, CCL7, PLA1A, CCL4, RTP4, PLAC8, SAA1, MMP8, ANGPTL4, CFB, IFIT3, CXCL9

Column: 1752-0509-5-202-S5.DOC-0-Gene_Symbol_1
Caption: Figure. S2A; gene list as Additional File 3, Table S1. The second signature comprised 26**5**  Additional file 5Table S3. Analog signature genes by fold change-based z-test  Click here for file
Genes (22): DLX3, SLFN12, HK1, PON1, TPPP3, SCGB1A1, MCHR1, CYP1A1, VEGFB, LIMD2, TGFBI, MYO1C, CCKAR, MUC5B, MATN4, CXADR, BPIFA1, SCGB3A1, SYT10, SCGB3A2, S100G, AHCYL1

Column: 1752-0509-5-202-S4.DOC-0-Gene_Symbol
Caption: these signatures more rigorously we applied two methods of meta-analysis. The first signature comprised 7**4**  Additional file 4Table S2. Digital signature genes by module-mapping  Click here for file
Genes (78): ABCB4, JAG1, MAFB, NUMB, C8G, LRP5, LRP6, ADAMTS1, APOA2, NEDD9, CALCA, MYC, KCNJ14, CASQ2, CCL8, ADIPOQ, KLF9, OXR1, AMBP, LRP11, NEDD4, C3AR1, CCKAR, BRCA2, AFP, NRTN, KRT14, CCNA1, IL2RG, AZGP1, MAPT, KDM4B, ITGB3, ALDH1A1, ACVR1, INHBB, MST1, BCL3, BIRC5, CCNB1, KCNJ11, KIF1B, ACTN3, APOA5, KIF5B, AQP2, IMPA1, KRT4, NCF1, ADCY1, MSR1, INPP1, B2M, MYL7, MYO1B, KCNMB4, ATP2B2, CCR2, ANGPTL3, ACTN2, BBS2, ALAS2, ALAS1, AP1M2, ATP2A2, ALPL, CCL7, ITGB1BP2, C3, KRT10, MYH6, NPR1, KCNMB2, BMP2, AHSG, MEFV, KCNK2, MARCO

Column: 1752-0509-5-202-S4.DOC-0-Gene_Symbol_1
Genes (82): CFTR, CST8, PTPRC, PRKDC, PLG, DLX5, CFD, CHIA, CYP1B1, PLP1, PROK2, POU5F1, CD8A, CDK1, SLC25A22, EEA1, CD5L, DSTN, PPARGC1A, PER2, RBP4, EDNRB, PECAM1, PLCB1, PTGS2, SCGB1A1, CDKN1A, CELSR1, SCD5, ENO3, EGR2, DCXR, F3, RBPJ, PKP1, EGF, PTGER3, CLIC4, CENPA, NOCT, CSRP3, PIK3C2G, DSG2, SERPINA6, SEC14L2, DMC1, RGR, SEMA3F, DYNLRB2, S100B, SEMA6A, COL4A2, SERPINC1, PER1, SFTPC, DES, EPHX1, RCAN3, SGCG, SFTPA1, PPARA, PTGER4, DSC1, EHHADH, S100A9, CD28, PTGDS, EDN1, CDKN1B, PAX2, CKS2, EPB41, RELN, CDC25B, RAMP1, EPHX2, SFTPD, PTTG1, PYGM, PON1, REM1, DBP

Column: 1752-0509-5-202-S4.DOC-0-Gene_Symbol_2
Genes (77): TEKT2, FABP3, IGF1, SLC6A18, STAT5A, SLC28A2, GALNT15, GADD45G, SPP1, IL12B, TLR3, TEF, GRIN1, SYT6, FOXC2, TGM3, TLR1, IL1B, GRIA1, TNFRSF12A, SNCA, TNNI3, GFPT1, FOS, SLC6A3, IL1A, TBX5, STAR, GAB1, STS, FASN, SYT10, SLC38A3, FOXC1, HBEGF, SYTL2, TNN, IAPP, IL10, SOCS1, H1-0, ST8SIA2, TACC3, GALNT6, SRRT, GJB3, FABP1, TBX1, GCLC, SPAG5, H1-5, FCGR2B, FABP4, GRM1, IL2RB, FCGR1A, TRPC6, GPX2, HLF, SLC43A1, HSF4, SLC6A13, FMO3, SLC4A1, GLI3, FGFR3, TNNT2, HDAC7, GRIN2B, HMGCS2, TCN1, HOXA2, SLC7A8, SMARCAD1, H2AX, SLC7A5, SOCS3
